Paper: PMC9168240 (part 4 of 4)
Source: Rummagene, which extracts columns of genes from supplementary tables. Genes are given as human symbols even where the study used another organism, and not in the table's order.

Column: Table_1.xls-Sheet1-Unnamed_156
Caption: from the work of Olah et al. (18) More detailed information is listed in **Table S1**  Click here for additional data file
Genes (14): ARHGEF1, CTSG, CXCL9, DDX56, FGF5, FUBP3, GPR87, HRH2, HSD11B1, MTO1, NSA2, PBK, ZNF394, ZNF804A

Column: Table_1.xls-Sheet1-Unnamed_157
Caption: from the work of Olah et al. (18) More detailed information is listed in **Table S1**  Click here for additional data file
Genes (15): CUBN, CYBA, DEFB126, DUOX1, HSPA6, LDB3, MYO16, NMB, NPR1, OBSCN, PDE4A, REEP3, THRSP, TOMM20, ZNF609

Column: Table_1.xls-Sheet1-Unnamed_158
Caption: from the work of Olah et al. (18) More detailed information is listed in **Table S1**  Click here for additional data file
Genes (13): CACHD1, CD96, CMC1, CXCL13, CYC1, DNAH10, ESS2, HUS1, KIF1A, MYO1H, PDE6D, PPFIBP2, ZNF76

Column: Table_1.xls-Sheet1-Unnamed_159
Caption: from the work of Olah et al. (18) More detailed information is listed in **Table S1**  Click here for additional data file
Genes (14): ADAM11, C9orf40, CARD9, CYFIP1, DHX8, DIPK2B, IL10RA, LUZP1, NCDN, PARP9, PEX2, PHF3, ZNF335, ZNF780B

Column: Table_1.xls-Sheet1-Unnamed_160
Caption: from the work of Olah et al. (18) More detailed information is listed in **Table S1**  Click here for additional data file
Genes (14): CH25H, CIT, CYLC2, CYP19A1, DIAPH1, IL17RA, MAPRE3, NCK2, PALLD, PFN1, SDC4, TMEM38B, TSEN54, ZNHIT6

Column: Table_1.xls-Sheet1-Unnamed_161
Caption: from the work of Olah et al. (18) More detailed information is listed in **Table S1**  Click here for additional data file
Genes (13): ACTN2, CLEC18B, CYP2A7, DAGLA, DIDO1, EZR, FERMT1, IMPDH1, MCM3AP, NDRG3, PIAS4, PPARG, SFMBT1

Column: Table_1.xls-Sheet1-Unnamed_162
Caption: from the work of Olah et al. (18) More detailed information is listed in **Table S1**  Click here for additional data file
Genes (13): ABCG2, CYP2C19, DBI, DLEC1, IQGAP1, MRC2, NFRKB, NLRP2, NXPH4, PLK4, RABL2B, RXRG, SCN2B

Column: Table_1.xls-Sheet1-Unnamed_163
Caption: from the work of Olah et al. (18) More detailed information is listed in **Table S1**  Click here for additional data file
Genes (12): BMPR1A, CCKAR, CTNS, DAXX, DERA, DMWD, EPHX4, IQSEC2, KLK7, NME6, POP4, UBE2E2

Column: Table_1.xls-Sheet1-Unnamed_164
Caption: from the work of Olah et al. (18) More detailed information is listed in **Table S1**  Click here for additional data file
Genes (11): ANKRD33B, CLDN9, DAZL, DHX57, FABP4, JMJD1C, KLK6, NPAT, PPID, RASD1, SEMA4D

Column: Table_1.xls-Sheet1-Unnamed_165
Caption: from the work of Olah et al. (18) More detailed information is listed in **Table S1**  Click here for additional data file
Genes (11): APBA2, C1GALT1, DCC, DLAT, FZD2, GSTP1, JMJD6, MMP14, NR2C1, OSTF1, PPP1CA

Column: Table_1.xls-Sheet1-Unnamed_166
Caption: from the work of Olah et al. (18) More detailed information is listed in **Table S1**  Click here for additional data file
Genes (11): ARHGEF6, DDX4, GSTT1, KCNC3, LCP2, NUP85, PDLIM4, PLAAT1, PSMA1, SORL1, ZNF34

Column: Table_1.xls-Sheet1-Unnamed_167
Caption: from the work of Olah et al. (18) More detailed information is listed in **Table S1**  Click here for additional data file
Genes (11): ACTR3B, APBB2, DEF8, DPP8, FBXO40, KCNMB1, NXF1, PRX, PSMA3, SEC61A1, SPHKAP

Column: Table_1.xls-Sheet1-Unnamed_168
Caption: from the work of Olah et al. (18) More detailed information is listed in **Table S1**  Click here for additional data file
Genes (11): CACNA1H, CASKIN1, DEPDC5, DUSP8, FKBP11, JPH4, KDM6B, NUDT9, OBSCN, PSMB2, TTYH1

Column: Table_1.xls-Sheet1-Unnamed_169
Caption: from the work of Olah et al. (18) More detailed information is listed in **Table S1**  Click here for additional data file
Genes (13): ADGRB1, CMTM4, DKKL1, DOT1L, DYNC1H1, GRXCR2, ITFG2, MEAK7, OLAH, PREP, PSMC4, SLC30A5, WASHC4

Column: Table_1.xls-Sheet1-Unnamed_170
Caption: from the work of Olah et al. (18) More detailed information is listed in **Table S1**  Click here for additional data file
Genes (13): CDK15, DLX4, DYNLT1, ECHS1, KLHL18, MEF2C, PARP11, PPP4R3A, PSMD13, PTPRZ1, RAP1GAP, SCMH1, TUBGCP5

Column: Table_1.xls-Sheet1-Unnamed_171
Caption: from the work of Olah et al. (18) More detailed information is listed in **Table S1**  Click here for additional data file
Genes (12): E4F1, EFR3A, KCNK12, KSR1, NEUROD1, PCDHA10, PSMD14, PTX3, RAP2A, RGS3, SLC26A6, TBXA2R

Column: Table_1.xls-Sheet1-Unnamed_172
Caption: from the work of Olah et al. (18) More detailed information is listed in **Table S1**  Click here for additional data file
Genes (13): BOC, DNTT, EIF3A, ELK1, HPCAL1, LILRA1, OAT, PCDHGA9, PLEKHB1, PSMD4, SLC7A8, TCTN2, VPS36

Column: Table_1.xls-Sheet1-Unnamed_173
Caption: from the work of Olah et al. (18) More detailed information is listed in **Table S1**  Click here for additional data file
Genes (12): ANTXR1, DCSTAMP, DPEP3, EIF3G, ELOVL1, IL11RA, LILRA2, NOP56, PDCD1, PSMD7, RARRES1, VPS8

Column: Table_1.xls-Sheet1-Unnamed_174
Caption: from the work of Olah et al. (18) More detailed information is listed in **Table S1**  Click here for additional data file
Genes (13): DPP6, ELAC2, EMILIN1, LILRA5, PARVA, PIGG, PTP4A2, RBP1, RSPH3, SYDE1, VASH1, WDR76, ZNF528

Column: Table_1.xls-Sheet1-Unnamed_175
Caption: from the work of Olah et al. (18) More detailed information is listed in **Table S1**  Click here for additional data file
Genes (12): DPYS, ELK4, ERP29, GTPBP3, KIF26B, LILRB1, MDGA1, MPV17L2, PLCG1, PTPN7, RYR1, ZNF747

Column: Table_1.xls-Sheet1-Unnamed_176
Caption: from the work of Olah et al. (18) More detailed information is listed in **Table S1**  Click here for additional data file
Genes (9): ARHGAP39, CDH9, ELP3, EXOC1, KRT28, LILRB2, PLCH2, PTPN9, S100A1

Column: Table_1.xls-Sheet1-Unnamed_177
Caption: from the work of Olah et al. (18) More detailed information is listed in **Table S1**  Click here for additional data file
Genes (10): DSP, EMD, EXOC5, LILRB3, PLCD4, PLCL1, PPP2R5E, PSME1, PUF60, S100A2

Column: Table_1.xls-Sheet1-Unnamed_178
Caption: from the work of Olah et al. (18) More detailed information is listed in **Table S1**  Click here for additional data file
Genes (10): DOCK9, EDF1, ERAL1, FAM32A, FSCN2, FSTL5, LRRFIP1, PLXDC1, RACGAP1, S100A7

Column: Table_1.xls-Sheet1-Unnamed_179
Caption: from the work of Olah et al. (18) More detailed information is listed in **Table S1**  Click here for additional data file
Genes (10): ABHD4, ADGRA1, C19orf44, EEF2, ERN1, FANCE, LST1, PNMA3, RAD21, S100A8

Column: Table_1.xls-Sheet1-Unnamed_180
Caption: from the work of Olah et al. (18) More detailed information is listed in **Table S1**  Click here for additional data file
Genes (8): ANKRD9, CTNNA1, ESYT1, FDX1, LY86, POLR2A, RAD50, S100A9

Column: Table_1.xls-Sheet1-Unnamed_181
Caption: from the work of Olah et al. (18) More detailed information is listed in **Table S1**  Click here for additional data file
Genes (9): BFAR, ESPL1, EXOC2, FEZ2, LYL1, MAFB, POU6F1, RANBP3, S100B

Column: Table_1.xls-Sheet1-Unnamed_182
Caption: from the work of Olah et al. (18) More detailed information is listed in **Table S1**  Click here for additional data file
Genes (9): FBRS, FBXL8, FH, HAMP, HECW1, MAN2C1, PPWD1, RB1, S100P

Column: Table_1.xls-Sheet1-Unnamed_183
Caption: from the work of Olah et al. (18) More detailed information is listed in **Table S1**  Click here for additional data file
Genes (9): CCL18, FBXO24, FBXO3, FDFT1, FKBP15, MAP2K1, PSD, RBL1, STEAP2

Column: Table_1.xls-Sheet1-Unnamed_184
Caption: from the work of Olah et al. (18) More detailed information is listed in **Table S1**  Click here for additional data file
Genes (9): CCL20, FBXO31, FCAR, FLT1, MAP3K11, NIPSNAP3A, PSMD2, RC3H2, RPAP3

Column: Table_1.xls-Sheet1-Unnamed_185
Caption: from the work of Olah et al. (18) More detailed information is listed in **Table S1**  Click here for additional data file
Genes (9): CPTP, CX3CL1, EBF4, FBXW4, FCN2, FOLR2, MAP3K3, PTPN4, RGS9

Column: Table_1.xls-Sheet1-Unnamed_186
Caption: from the work of Olah et al. (18) More detailed information is listed in **Table S1**  Click here for additional data file
Genes (9): FCRL2, FLT4, FPR2, MAPK14, NECAB1, PTPRCAP, RNF167, SFRP1, SH3BP1

Column: Table_1.xls-Sheet1-Unnamed_187
Caption: from the work of Olah et al. (18) More detailed information is listed in **Table S1**  Click here for additional data file
Genes (9): CTHRC1, FGF8, FTL, FXYD7, MAPK6, RAD9A, RNF6, ST8SIA1, SUGP2

Column: Table_1.xls-Sheet1-Unnamed_188
Caption: from the work of Olah et al. (18) More detailed information is listed in **Table S1**  Click here for additional data file
Genes (9): CBLB, DHDDS, FIP1L1, FYCO1, G6PC3, MARCO, RAE1, RPA1, SIX3

Column: Table_1.xls-Sheet1-Unnamed_189
Caption: from the work of Olah et al. (18) More detailed information is listed in **Table S1**  Click here for additional data file
Genes (9): COX8C, FBLN5, FLT3, GABARAP, GALNT8, MARK3, RASA2, RRM1, SLC15A1

Column: Table_1.xls-Sheet1-Unnamed_190
Caption: from the work of Olah et al. (18) More detailed information is listed in **Table S1**  Click here for additional data file
Genes (9): FMO1, GCC1, GLB1, MBOAT7, RBM5, RRM2, SLC16A1, TREM2, YTHDF1

Column: Table_1.xls-Sheet1-Unnamed_191
Caption: from the work of Olah et al. (18) More detailed information is listed in **Table S1**  Click here for additional data file
Genes (8): GIMAP4, GLRX2, GPRC5B, MED13L, RGS1, SAC3D1, SLPI, SPMIP10

Column: Table_1.xls-Sheet1-Unnamed_192
Caption: from the work of Olah et al. (18) More detailed information is listed in **Table S1**  Click here for additional data file
Genes (9): FOXM1, GIPC1, GORASP1, HMGN3, KCTD14, MEFV, RPL38, SASH3, TMOD1

Column: Table_1.xls-Sheet1-Unnamed_193
Caption: from the work of Olah et al. (18) More detailed information is listed in **Table S1**  Click here for additional data file
Genes (9): FRS2, FSCN1, GIPR, GP1BA, METTL9, MRPS17, RPS16, SCAMP2, TH

Column: Table_1.xls-Sheet1-Unnamed_194
Caption: from the work of Olah et al. (18) More detailed information is listed in **Table S1**  Click here for additional data file
Genes (9): EML1, FRS3, GIT1, GPD1, KCTD17, MIOS, RPS21, SF3B4, SOX10

Column: Table_1.xls-Sheet1-Unnamed_195
Caption: from the work of Olah et al. (18) More detailed information is listed in **Table S1**  Click here for additional data file
Genes (9): FSCN2, FXYD6, GSTO1, MMP17, NOP53, PHKA1, RPS6KB1, SFXN1, SOX11

Column: Table_1.xls-Sheet1-Unnamed_196
Caption: from the work of Olah et al. (18) More detailed information is listed in **Table S1**  Click here for additional data file
Genes (9): ABHD2, FSCN3, GNLY, GUCA1A, MNDA, NAA35, RRS1, SH2D1A, STAC

Column: Table_1.xls-Sheet1-Unnamed_197
Caption: from the work of Olah et al. (18) More detailed information is listed in **Table S1**  Click here for additional data file
Genes (9): ELOVL4, FSHR, GOLGA4, GUF1, IRGM, MNT, OPRL1, S100B, SHMT2

Column: Table_1.xls-Sheet1-Unnamed_198
Caption: from the work of Olah et al. (18) More detailed information is listed in **Table S1**  Click here for additional data file
Genes (9): FSTL4, GOLGA7, HADHB, KLF5, LIN28B, MGAT3, MPHOSPH6, SARDH, SLAMF1

Column: Table_1.xls-Sheet1-Unnamed_199
Caption: from the work of Olah et al. (18) More detailed information is listed in **Table S1**  Click here for additional data file
Genes (9): ALCAM, GABRA4, GOLGB1, HAUS2, MS4A4A, NMNAT1, SCNN1D, SLC25A32, TF

Column: Table_1.xls-Sheet1-Unnamed_200
Caption: from the work of Olah et al. (18) More detailed information is listed in **Table S1**  Click here for additional data file
Genes (9): ACTG2, GABRA6, GORASP2, HCCS, MTF1, RCAN1, RNF44, SEC24A, SLC26A4

Column: Table_1.xls-Sheet1-Unnamed_201
Caption: from the work of Olah et al. (18) More detailed information is listed in **Table S1**  Click here for additional data file
Genes (9): GAD2, GPI, HEXA, MTHFR, MTUS2, MUC5B, PHLDB2, SFXN1, SMC2

Column: Table_1.xls-Sheet1-Unnamed_202
Caption: from the work of Olah et al. (18) More detailed information is listed in **Table S1**  Click here for additional data file
Genes (9): GCK, GPKOW, HEXB, MOSPD1, MTMR14, PSME2, SGCD, SOS1, UCHL1

Column: Table_1.xls-Sheet1-Unnamed_203
Caption: from the work of Olah et al. (18) More detailed information is listed in **Table S1**  Click here for additional data file
Genes (9): GCM1, GIPC1, GPR15, HIGD2A, MTMR3, SGSM2, SPC25, TM4SF1, VLDLR

Column: Table_1.xls-Sheet1-Unnamed_204
Caption: from the work of Olah et al. (18) More detailed information is listed in **Table S1**  Click here for additional data file
Genes (9): GDF10, GLRX5, GPR25, HMGCL, HSPB1, MYO1F, SIRPG, SRF, VSNL1

Column: Table_1.xls-Sheet1-Unnamed_205
Caption: from the work of Olah et al. (18) More detailed information is listed in **Table S1**  Click here for additional data file
Genes (9): GDI2, GPR52, HPS1, NCF4, NEDD9, NFKBIE, SIT1, STIP1, XK

Column: Table_1.xls-Sheet1-Unnamed_206
Caption: from the work of Olah et al. (18) More detailed information is listed in **Table S1**  Click here for additional data file
Genes (9): AKAP13, GGA2, GPR65, HS3ST2, NAP1L2, NCOA4, SLAMF1, STX8, ZIC1

Column: Table_1.xls-Sheet1-Unnamed_207
Caption: from the work of Olah et al. (18) More detailed information is listed in **Table S1**  Click here for additional data file
Genes (9): CA9, GH1, GPR68, HSD17B12, ISLR, MYRIP, NDST2, SLC4A5, TACC3

Column: Table_1.xls-Sheet1-Unnamed_208
Caption: from the work of Olah et al. (18) More detailed information is listed in **Table S1**  Click here for additional data file
Genes (9): C1orf116, GK2, GPSM3, HSPB7, NEK4, RCN1, SLC20A2, SLC6A7, TAF1B

Column: Table_1.xls-Sheet1-Unnamed_209
Caption: from the work of Olah et al. (18) More detailed information is listed in **Table S1**  Click here for additional data file
Genes (9): CALB2, FXYD2, GLYAT, GRAP2, HSPH1, NKIRAS2, SMAP1, SYT12, TBX21

Column: Table_1.xls-Sheet1-Unnamed_210
Caption: from the work of Olah et al. (18) More detailed information is listed in **Table S1**  Click here for additional data file
Genes (9): AZI2, FXYD6-FXYD2, GMFB, GRM3, HTT, NPLOC4, PGBD5, SMG5, TIPRL

Column: Table_1.xls-Sheet1-Unnamed_211
Caption: from the work of Olah et al. (18) More detailed information is listed in **Table S1**  Click here for additional data file
Genes (9): ALDOA, GMIP, GSDMD, HYAL2, NSFL1C, OGFRL1, SNPH, STIMATE, VKORC1L1

Column: Table_1.xls-Sheet1-Unnamed_212
Caption: from the work of Olah et al. (18) More detailed information is listed in **Table S1**  Click here for additional data file
Genes (9): GTF3C1, IARS2, ITGB3, NDRG3, NUBP1, SNTG2, TMPO, VTCN1, ZMYND11

Column: Table_1.xls-Sheet1-Unnamed_213
Caption: from the work of Olah et al. (18) More detailed information is listed in **Table S1**  Click here for additional data file
Genes (9): DPYSL3, GNL2, GYG1, IBTK, OGFR, SOCS3, TOP3B, TRAF3, VASH2

Column: Table_1.xls-Sheet1-Unnamed_214
Caption: from the work of Olah et al. (18) More detailed information is listed in **Table S1**  Click here for additional data file
Genes (9): ALKBH1, ASRGL1, GNRHR, GZMB, IL10, MRPS16, OSM, SORCS3, TOR1A

Column: Table_1.xls-Sheet1-Unnamed_215
Caption: from the work of Olah et al. (18) More detailed information is listed in **Table S1**  Click here for additional data file
Genes (9): ATG2B, GPR18, GZMH, IL12B, NETO2, P2RY13, RIN2, SPEG, TOR1AIP1

Column: Table_1.xls-Sheet1-Unnamed_216
Caption: from the work of Olah et al. (18) More detailed information is listed in **Table S1**  Click here for additional data file
Genes (8): CCDC22, CSMD1, GPR25, GZMM, IPPK, PADI4, STK11, TPX2

Column: Table_1.xls-Sheet1-Unnamed_217
Caption: from the work of Olah et al. (18) More detailed information is listed in **Table S1**  Click here for additional data file
Genes (9): CHN2, GPR3, HAPLN4, HAUS3, ITGAE, MIA, PANK2, STUB1, TTK

Column: Table_1.xls-Sheet1-Unnamed_218
Caption: from the work of Olah et al. (18) More detailed information is listed in **Table S1**  Click here for additional data file
Genes (9): CAPN6, CRIP2, GPR4, H3C1, ITGAX, PCTP, PSMF1, SUPT6H, UCHL5

Column: Table_1.xls-Sheet1-Unnamed_219
Caption: from the work of Olah et al. (18) More detailed information is listed in **Table S1**  Click here for additional data file
Genes (9): DRC9, GPRC5D, HIVEP3, ITGB1BP1, PDE6H, SH3BGRL2, SNRPD3, SYN2, UEVLD

Column: Table_1.xls-Sheet1-Unnamed_220
Caption: from the work of Olah et al. (18) More detailed information is listed in **Table S1**  Click here for additional data file
Genes (9): BBOX1, GPX5, HEATR5A, HLA-A, KCMF1, PGGT1B, SMAD7, TAB2, USP1

Column: Table_1.xls-Sheet1-Unnamed_221
Caption: from the work of Olah et al. (18) More detailed information is listed in **Table S1**  Click here for additional data file
Genes (9): CHCHD10, GREB1, HLCS, KCNJ1, MICALL1, PGLS, SLC36A2, TBCC, WBP11

Column: Table_1.xls-Sheet1-Unnamed_222
Caption: from the work of Olah et al. (18) More detailed information is listed in **Table S1**  Click here for additional data file
Genes (9): CA12, GRIK3, HMGN4, KCNJ5, PHKG2, PIR, SYNE4, TCF20, ZBTB32

Column: Table_1.xls-Sheet1-Unnamed_223
Caption: from the work of Olah et al. (18) More detailed information is listed in **Table S1**  Click here for additional data file
Genes (9): FAM234B, GRIN2B, HMGXB3, KCNK13, PALMD, PHLDA2, TCF25, TSPYL5, ZCCHC4

Column: Table_1.xls-Sheet1-Unnamed_224
Caption: from the work of Olah et al. (18) More detailed information is listed in **Table S1**  Click here for additional data file
Genes (9): GRM6, IBTK, KCNMB1, KMO, PIAS1, SLC9B2, SNTG2, THAP11, ZNF174

Column: Table_1.xls-Sheet1-Unnamed_225
Caption: from the work of Olah et al. (18) More detailed information is listed in **Table S1**  Click here for additional data file
Genes (9): CDC50B, GTSE1, ICOS, KCTD5, LXN, PIKFYVE, SMIM13, TMEFF1, ZNF668

Column: Table_1.xls-Sheet1-Unnamed_226
Caption: from the work of Olah et al. (18) More detailed information is listed in **Table S1**  Click here for additional data file
Genes (9): AMER2, CD160, GYS2, IDE, LY6D, PILRA, PKIB, TNFRSF4, WASHC5

Column: Table_1.xls-Sheet1-Unnamed_227
Caption: from the work of Olah et al. (18) More detailed information is listed in **Table S1**  Click here for additional data file
Genes (9): F8A3, FEZ1, H2AX, IDH3B, KCNK5, KIFC3, PLAA, RPH3A, TNFSF8

Column: Table_1.xls-Sheet1-Unnamed_228
Caption: from the work of Olah et al. (18) More detailed information is listed in **Table S1**  Click here for additional data file
Genes (9): HAMP, IK, KLHL12, MARCO, PLD2, PPP1R9A, TARP, TNKS2, UNC13B

Column: Table_1.xls-Sheet1-Unnamed_229
Caption: from the work of Olah et al. (18) More detailed information is listed in **Table S1**  Click here for additional data file
Genes (9): CPEB3, ELP1, EML6, HCRTR2, HRK, LAIR1, PLEK, TNRC6B, TRD

Column: Table_1.xls-Sheet1-Unnamed_230
Caption: from the work of Olah et al. (18) More detailed information is listed in **Table S1**  Click here for additional data file
Genes (8): AMPH, CBS, HDAC7, IL10RA, LAMP1, PLP2, SPRN, TOMM7

Column: Table_1.xls-Sheet1-Unnamed_231
Caption: from the work of Olah et al. (18) More detailed information is listed in **Table S1**  Click here for additional data file
Genes (8): ADM, CCN6, HECW1, IL12RB1, LDHAL6B, MTIF3, PNP, TPO

Column: Table_1.xls-Sheet1-Unnamed_232
Caption: from the work of Olah et al. (18) More detailed information is listed in **Table S1**  Click here for additional data file
Genes (8): GNG7, H2BC13, IL18RAP, LILRB1, POU2F2, PROM1, SGK3, TPP2

Column: Table_1.xls-Sheet1-Unnamed_233
Caption: from the work of Olah et al. (18) More detailed information is listed in **Table S1**  Click here for additional data file
Genes (8): CACNG2, H2BC14, IFT54, IL2RB, IRGM, KYNU, LILRB5, PPM1A

Column: Table_1.xls-Sheet1-Unnamed_234
Caption: from the work of Olah et al. (18) More detailed information is listed in **Table S1**  Click here for additional data file
Genes (8): CLIC3, FUT8, HLA-DOA, IL5RA, LIMD2, PPM1F, TCERG1L, TRAF3IP3

Column: Table_1.xls-Sheet1-Unnamed_235
Caption: from the work of Olah et al. (18) More detailed information is listed in **Table S1**  Click here for additional data file
Genes (8): AGPAT4, HNRNPA0, IMP3, LONP1, NMRK1, PAPSS2, PPP1CB, TRIM46

Column: Table_1.xls-Sheet1-Unnamed_236
Caption: from the work of Olah et al. (18) More detailed information is listed in **Table S1**  Click here for additional data file
Genes (8): HNRNPL, INPP5E, LONRF3, MAPRE3, PAPSS1, PRKACA, TNNT1, TRMT61A

Column: Table_1.xls-Sheet1-Unnamed_237
Caption: from the work of Olah et al. (18) More detailed information is listed in **Table S1**  Click here for additional data file
Genes (8): CLDN8, HP1BP3, IRF3, KCNH5, LY86, PSTPIP1, ST8SIA4, TSC1

Column: Table_1.xls-Sheet1-Unnamed_238
Caption: from the work of Olah et al. (18) More detailed information is listed in **Table S1**  Click here for additional data file
Genes (8): CLDN1, GPRASP2, HPS4, ITGAL, M6PR, PTCH2, SHD, UBQLN2

Column: Table_1.xls-Sheet1-Unnamed_239
Caption: from the work of Olah et al. (18) More detailed information is listed in **Table S1**  Click here for additional data file
Genes (8): HACD1, HSD3B2, ITGB1, ITGB7, MAPK13, PRPF19, PTEN, USP10

Column: Table_1.xls-Sheet1-Unnamed_240
Caption: from the work of Olah et al. (18) More detailed information is listed in **Table S1**  Click here for additional data file
Genes (8): CRLF1, CUX2, HSPA4, JMJD6, MAPKAP1, PTGIR, SYT7, USP36

Column: Table_1.xls-Sheet1-Unnamed_241
Caption: from the work of Olah et al. (18) More detailed information is listed in **Table S1**  Click here for additional data file
Genes (8): ADAMTSL5, HSPB6, JTB, MDH1, MUC16, PTP4A2, SPOCK2, USP4

Column: Table_1.xls-Sheet1-Unnamed_242
Caption: from the work of Olah et al. (18) More detailed information is listed in **Table S1**  Click here for additional data file
Genes (8): CYP7B1, HTN3, KBTBD4, MFN1, MMP16, PTPN18, TRPM2, VPS33A

Column: Table_1.xls-Sheet1-Unnamed_243
Caption: from the work of Olah et al. (18) More detailed information is listed in **Table S1**  Click here for additional data file
Genes (8): CHST2, HTR1B, QKI, SLC49A3, SYT1, WASHC5, WDR18, ZNF22

Column: Table_1.xls-Sheet1-Unnamed_244
Caption: from the work of Olah et al. (18) More detailed information is listed in **Table S1**  Click here for additional data file
Genes (8): BAG2, ECPAS, HTR5A, KITLG, MGST3, MSL3, RAB5A, WDR59

Column: Table_1.xls-Sheet1-Unnamed_245
Caption: from the work of Olah et al. (18) More detailed information is listed in **Table S1**  Click here for additional data file
Genes (8): ATP5IF1, BLTP1, CAP2, GABBR2, MRTFB, RABGEF1, TMEM200A, WDR6

Column: Table_1.xls-Sheet1-Unnamed_246
Caption: from the work of Olah et al. (18) More detailed information is listed in **Table S1**  Click here for additional data file
Genes (8): EIF5B, KIF22, MLX, NFE2L3, RARA, RUSC2, SLC36A1, XCL1

Column: Table_1.xls-Sheet1-Unnamed_247
Caption: from the work of Olah et al. (18) More detailed information is listed in **Table S1**  Click here for additional data file
Genes (8): CLCA2, FBLN7, IFNW1, KLHDC4, MMP19, RBM41, SH3BGR, XPC

Column: Table_1.xls-Sheet1-Unnamed_248
Caption: from the work of Olah et al. (18) More detailed information is listed in **Table S1**  Click here for additional data file
Genes (7): IKZF3, KLHL11, MRM1, OXNAD1, REEP4, VAMP8, YLPM1

Column: Table_1.xls-Sheet1-Unnamed_249
Caption: from the work of Olah et al. (18) More detailed information is listed in **Table S1**  Click here for additional data file
Genes (7): FBN2, IL12B, KLRB1, MRPL12, RANBP6, RELA, ZAP70

Column: Table_1.xls-Sheet1-Unnamed_250
Caption: from the work of Olah et al. (18) More detailed information is listed in **Table S1**  Click here for additional data file
Genes (7): HEY1, IL17A, KRI1, MRPL40, RETN, TAB1, ZBTB1

Column: Table_1.xls-Sheet1-Unnamed_251
Caption: from the work of Olah et al. (18) More detailed information is listed in **Table S1**  Click here for additional data file
Genes (7): IMP4, KRT1, MAPKAPK3, MRS2, RGS19, XPO6, ZC3H13

Column: Table_1.xls-Sheet1-Unnamed_252
Caption: from the work of Olah et al. (18) More detailed information is listed in **Table S1**  Click here for additional data file
Genes (7): CETN2, GRIN2C, INHBC, LAIR2, MT2A, RHOA, ZC3HAV1

Column: Table_1.xls-Sheet1-Unnamed_253
Caption: from the work of Olah et al. (18) More detailed information is listed in **Table S1**  Click here for additional data file
Genes (7): INPP5B, LIPT1, MICAL1, MTHFR, RASSF4, RHOG, ZFYVE9

Column: Table_1.xls-Sheet1-Unnamed_254
Caption: from the work of Olah et al. (18) More detailed information is listed in **Table S1**  Click here for additional data file
Genes (7): IGSF21, IQCC, LTA, MTMR14, RIN2, TET1, ZMYND11

Column: Table_1.xls-Sheet1-Unnamed_255
Caption: from the work of Olah et al. (18) More detailed information is listed in **Table S1**  Click here for additional data file
Genes (7): ITSN2, LTB4R2, MUL1, PAQR8, RIOK3, TMEM106A, ZNF200
